Paper: PMC8687625 (part 2 of 2)
Gene lists read by software from the paper's tables and supplementary files (Rummagene). Names were converted to human gene symbols, whatever the organism studied; row order is not kept.

Column: Table1.XLSX-Sheet1-Gene_Symbol
Caption: Click here for additional data file
Genes (548): AAK1, ABCC11, ABCC8, ACAT1, ACE, ACE2, ACOD1, ACOT8, ADAM10, ADAM17, ADAMTS13, ADAR, ADM, ADORA2A, ADORA2B, ADRB2, AGER, AGT, AGTR2, AHSA1, AIMP2, AK2, ALB, ALOX12, ALOX15, ALOX5, AMBP, AMPD1, AMPD2, ANGPT1, ANGPT2, AOAH, APC, APOA1, APOB, APOC1, APOE, APRT, AQP1, AQP5, ARC, ARCN1, ARHGEF7, ASCC1, ASS1, ATF3, ATG16L1, ATN1, ATP6V0A1, ATP6V0A2, ATP6V0A4, ATXN7, AVP, AZI2, AZU1, BAAT, BBC3, BCL2, BCL2L11, BID, BLNK, BLVRA, BPI, BRCA1, BTK, C3AR1, C5, C5AR1, C5AR2, CADM1, CALCA, CALML3, CAMP, CARD8, CARS1, CASP1, CASP12, CASP3, CASP9, CAV1, CBLL2, CBS, CCL1, CCL2, CCL4, CCN1, CCN2, CCNA2, CCR2, CCR5, CD14, CD163, CD177, CD28, CD3D, CD40, CD40LG, CD44, CD80, CD86, CDK9, CETP, CFB, CFH, CHI3L1, CHIT1, CIRBP, CLEC4D, CLEC5A, CLEC7A, CLOCK, COTL1, COX8A, CRADD, CREBBP, CRH, CRISPLD2, CRK, CRP, CSF2, CSF3, CSRP3, CTH, CTSB, CX3CR1, CXCL12, CXCL13, CXCL2, CXCL8, CXCR2, CXCR4, CYBB, CYP1A2, CYP2C8, DCP1B, DDAH2, DDT, DECR1, DEFA1, DEFA3, DEFB1, DEFB4A, DEFB4B, DLD, DNAH8, DNAJC4, DPP4, DUSP1, DUSP3, DYM, EDA, EDIL3, EDN1, EIF3B, ELANE, ENO2, ESM1, F11, F2, F2R, F2RL3, F3, F5, F7, F8, F9, FAS, FASLG, FASN, FBXO3, FBXO32, FCAR, FCGR1A, FCGR2A, FCGR3A, FCGR3B, FCN1, FCN2, FER, FERMT3, FGB, FN1, FOS, FOSB, FOXD3, FOXP3, FPR2, FST, FUT1, G6PC3, G6PD, GABPA, GAL, GALNS, GAPDH, GAST, GDE1, GEM, GH1, GIT2, GJA4, GNE, GORASP1, GRAP2, GRK5, GRP, GRPR, GSN, GSR, GZMB, GZMK, GZMM, HAMP, HBB, HGF, HIF1A, HLA-B, HMGA1, HMGB1, HMOX1, HP, HPRT1, HPSE, HRG, HSH2D, HSPA12B, HSPA14, HSPA1A, HSPA1B, HSPA1L, HSPA2, HSPA4, HSPB3, HSPD1, HSPE1, ICAM1, IFI27, IFNA2, IFNG, IL10, IL12RB1, IL13, IL15, IL17A, IL17D, IL18, IL19, IL1A, IL1B, IL1RN, IL2, IL22, IL23A, IL27, IL2RA, IL33, IL33R, IL4, IL6, IL7, IRAK1, IRAK3, IRAK4, IRGM, ISG20, ISYNA1, ITGA3, ITGAL, ITGAM, ITGB1, ITGB2, ITGB4, JUN, JUNB, JUND, KAT5, KAT8, KCNJ8, KEAP1, KIR3DL1, KLF2, KLK3, KNG1, LAMC2, LAMP1, LBP, LCN2, LEP, LGALS1, LIM2, LIPT1, LTA, LTB4R, LTBR, LY96, MAP1LC3B, MAP2K3, MAP3K8, MAPK1, MAPK14, MAPK3, MAPKAP1, MARCO, MASP2, MAT1A, MBL2, MCL1, MEFV, MFGE8, MICU1, MIF, MMP1, MMP13, MMP16, MMP2, MMP3, MMP8, MMP9, MOK, MPHOSPH6, MPO, MPST, MPZ, MSN, MT-CO1, MT-CO2, MT-ND1, MTOR, MTTP, MUL1, MVK, MYD88, MYDGF, MYLK, NAA25, NAMPT, NAP1L1, NAPSA, NCF1, NCKAP1, NCR3LG1, NDUFA2, NELFE, NFE2, NFE2L2, NFKB1, NHS, NLRP1, NLRP3, NOD1, NOD2, NOS1, NOS2, NOS3, NOX1, NQO1, NR1H3, NR1I2, NR1I3, NR3C1, NR4A2, NRP1, NTN1, NTS, OTC, P2RX7, PAGR1, PARP1, PAWR, PC, PDCD1, PDCD4, PDE2A, PER1, PF4, PFKFB3, PGAP3, PGLYRP1, PIGF, PIK3CA, PIK3CB, PIK3CD, PIK3CG, PLA2G1B, PLA2G2A, PLA2G4A, PLA2G6, PLAT, PLAUR, PLB1, PLEC, PLG, PNOC, PNPLA2, POLDIP2, POMC, PPARG, PPARGC1A, PPM1D, PPP1R1A, PPP3CA, PPP6R2, PRH1, PRH2, PRKCA, PRKN, PROC, PROCR, PSME3, PTGS2, PTK2B, PTX3, PYGM, QPCT, RAB11A, RAG1, RCAN1, REL, RELA, RELB, RETN, RIMS2, RIPK3, RMDN1, RMDN2, RMDN3, RNF19A, ROS1, RPL4, RPL9, RPS6KB1, RPTOR, RTL1, S100A1, S100A8, S100A9, S100B, S1PR3, SAA1, SAMD9, SCN1A, SDC1, SEA, SELE, SELENOP, SELL, SELP, SELPLG, SEMA6A, SENP6, SERPINA1, SERPINE1, SERPINF1, SERPING1, SETMAR, SFRP1, SFTPD, SGCG, SH2B2, SH2D1A, SIGLEC9, SIRT1, SIRT2, SIRT3, SIRT6, SIT1, SLC11A1, SLC17A5, SLC20A2, SLC39A8, SLC3A2, SLC52A2, SLC5A4, SLC7A2, SLC9A6, SMOX, SMPD1, SMUG1, SOCS3, SOD2, SPI1, SPP1, SSRP1, SST, SSTR1, STAT3, STK38, SUFU, SULT1E1, SYBU, SYNCRIP, SYT1, TAB3, TAGAP, TAT, TCIRG1, TEK, TFAM, TFPI, TGFB1, TGFBI, THBD, THPO, TICAM1, TIMP1, TIMP2, TIRAP, TLR1, TLR2, TLR3, TLR4, TLR5, TLR7, TLR8, TLR9, TM7SF2, TMSB4X, TNF, TNFAIP3, TNFRSF13B, TNFRSF13C, TNFRSF1A, TNFRSF1B, TNIP1, TNIP3, TNPO1, TOLLIP, TOP2A, TRAF6, TREM1, TREML1, TRIM69, TRMO, TRPM4, TRPV5, UBAC1, UCP2, UGT1A1, UROD, VCAM1, VDR, VEGFA, VLDLR, VWF, WNK1, WNT5A, XDH, YWHAZ

Column: Table6.XLSX-Sheet1-Target
Caption: Click here for additional data file
Genes (1095): AADAT, ABAT, ABCB1, ABCB11, ABCB4, ABCB5, ABCC1, ABCC2, ABCC3, ABCC4, ABCC6, ABCG2, ACE, ACER2, ACHE, ACLY, ACP1, ACR, ACVRL1, ADA, ADCY10, ADCYAP1R1, ADH1A, ADH1B, ADH1C, ADH7, ADK, ADORA1, ADORA2A, ADORA2B, ADORA3, ADRA1A, ADRA1B, ADRA1D, ADRA2A, ADRA2B, ADRA2C, ADRB1, AHCY, AHR, AKR1A1, AKR1B1, AKR1B10, AKR1B15, AKR1C1, AKR1C2, AKR1C3, AKR1C4, AKR1E2, AKT1, ALB, ALDH1A1, ALDH1A2, ALDH1B1, ALDH2, ALDH5A1, ALK, ALOX12, ALOX12B, ALOX15, ALOX15B, ALOX5, ALOXE3, ALPG, ALPI, ALPL, ALPP, AMD1, AMY1A, AMY1B, AMY1C, AMY2A, AMY2B, AOX1, APAF1, APEX1, APOBEC3G, APP, AR, ARSD, ARSF, ARSH, ARSL, ASAH1, ATG4B, ATIC, ATP12A, ATP2A1, ATP5F1A, ATP5F1B, ATP5F1C, AURKA, AURKB, AURKC, AVPR2, AXL, AZU1, B4GALT1, BACE1, BACE2, BAZ2A, BAZ2B, BBOX1, BCHE, BCL2, BCL2A1, BCL2L1, BCL2L2, BCL9, BHMT, BIRC2, BIRC3, BLK, BRAF, BRSK1, CA1, CA12, CA13, CA14, CA2, CA3, CA4, CA5A, CA5B, CA6, CA7, CA9, CACNA1C, CALM1, CAMK2A, CAMK2B, CAMK2D, CAMK2G, CAMKK2, CASP6, CASP7, CBR1, CBR3, CCNA1, CCND1, CCND3, CCR2, CCR4, CD38, CD4, CD69, CD81, CDA, CDC25A, CDC25B, CDC25C, CDC42, CDC45, CDK1, CDK2, CDK3, CDK4, CDK5R1, CDK6, CELA1, CELA2A, CELA2B, CELA3A, CELA3B, CERT1, CES1, CES2, CES3, CES5A, CFTR, CHEK1, CHRM1, CHRM2, CHRM3, CHRM4, CHRM5, CHRNA1, CHRNB1, CHRND, CHRNG, CISD1, CLK1, CNR1, CNR2, COMT, COXFA4, COXFA4L2, CPA1, CPA3, CPT2, CRABP2, CREB1, CRYZ, CSF1R, CSK, CSNK1G2, CSNK1G3, CSNK2A1, CSNK2A2, CSNK2A3, CSNK2B, CTBP2, CTDSP1, CTRB1, CTRB2, CTRC, CXCR1, CXCR2, CXCR3, CXCR4, CYP11B2, CYP17A1, CYP19A1, CYP1A1, CYP1A2, CYP1B1, CYP24A1, CYP26A1, CYP26B1, CYP27B1, CYP2A6, CYP2C19, CYP2C8, CYP2C9, CYP2D6, CYP2E1, CYP3A4, CYP4F11, CYP4F12, CYP4F2, CYP4F22, CYP4F3, CYP51A1, DAGLA, DAO, DAPK1, DAPK2, DAPK3, DBH, DCK, DDC, DDO, DGUOK, DHCR7, DHH, DHODH, DNM1, DNM2, DNM3, DNMT1, DNMT3A, DNMT3B, DNMT3L, DNPH1, DOT1L, DRD1, DRD2, DRD3, DRD4, DRD5, DTYMK, DUSP26, DUSP29, DUSP3, DYRK1A, DYRK3, DYRK4, EBP, EDNRA, EDNRB, EED, EGFR, EHMT1, EHMT2, EIF4A1, EIF4H, ELANE, ELAVL1, ENPEP, ENPP1, ENPP2, ENPP3, ENTPD2, EP300, EPAS1, EPHA1, EPHA2, EPHA4, EPHA5, EPHA6, EPHA7, EPHA8, EPHB1, EPHB2, EPHB3, EPHX1, EPHX2, ERAP1, ERBB2, ERBB3, ERBB4, ERCC1, ERCC4, ERCC5, ERN1, ESR1, ESR2, ESRRA, ESRRB, EZH1, EZH2, EZR, F10, F2, F3, F7, F9, FAAH, FABP2, FABP3, FABP4, FABP5, FADS1, FDFT1, FDPS, FFAR4, FGB, FGF1, FGF2, FGFR1, FGFR2, FGFR3, FGFR4, FGR, FLT1, FLT3, FLT4, FNTA, FNTB, FOLH1, FOS, FRK, FTO, FUT4, FUT6, FUT7, FYN, G6PD, GABBR1, GABBR2, GABRA1, GABRA2, GABRA4, GABRA6, GABRB1, GABRB2, GABRD, GABRG2, GABRQ, GABRR1, GABRR2, GAPDH, GBA1, GBA2, GC, GCGR, GDA, GFER, GGPS1, GLA, GLO1, GLRA1, GLRA2, GLRA3, GLRB, GLS, GLTP, GNAI1, GNAI3, GNAO1, GNB1, GNG2, GPBAR1, GPR17, GPR174, GPR183, GPR34, GPR35, GPR84, GPR88, GRIK1, GRIN1, GRIN2A, GRIN2B, GRIN2C, GRIN2D, GRK1, GRK6, GRM1, GRM4, GRM5, GSK3A, GSK3B, GSR, GSTA1, GSTK1, GSTM1, GUSB, HAO1, HARS1, HASPIN, HCAR2, HCAR3, HCK, HDAC1, HDAC10, HDAC11, HDAC2, HDAC5, HDAC6, HDAC7, HDAC8, HDAC9, HEXA, HEXB, HIF1AN, HKDC1, HLCS, HMGCR, HPGDS, HPRT1, HRAS, HRH2, HRH3, HSD11B1, HSD11B1L, HSD11B2, HSD17B1, HSD17B10, HSD17B12, HSD17B14, HSD17B2, HSD17B3, HSD3B1, HSP90AA1, HSP90AB1, HSP90B1, HSPA1A, HSPA1L, HSPA2, HSPA5, HSPA6, HSPA8, HSPA9, HSPD1, HTR1A, HTR1B, HTR1D, HTR1E, HTR1F, HTR2A, HTR2B, HTR2C, HTR7, IARS1, ICMT, IDO1, IDO2, IGF1R, IGF2R, IGFBP1, IGFBP2, IGFBP3, IGFBP4, IGFBP5, IGFBP6, IHH, IKBKG, IL1B, IL2, IL6, IMPDH1, IMPDH2, INMT, INSR, INSRR, ITGAV, ITGB3, JUN, KARS1, KAT2A, KAT2B, KAT5, KCNA1, KCNA10, KCNA2, KCNA3, KCNA4, KCNA5, KCNA6, KCNA7, KCNB1, KCND3, KCNK2, KCNK9, KCNMA1, KCNN1, KCNN2, KCNN4, KDM2A, KDM2B, KDM3A, KDM4A, KDM4B, KDM4C, KDM4D, KDM4E, KDM5A, KDM5B, KDM5C, KDM6B, KDM7A, KDR, KIT, KLF5, KLK1, KLK14, KLK2, KLK5, KLK7, KLKB1, KMO, KMT2A, KMT5A, KMT5C, KRAS, KYNU, LAP3, LCE3A, LCK, LCN2, LDHA, LDHB, LDLR, LGALS1, LGALS3, LGALS4, LGALS7, LGALS7B, LGALS8, LGALS9, LGALS9B, LGALS9C, LPAR1, LPAR2, LPAR3, LPAR4, LPAR5, LPAR6, LRP8, LSM6, LSS, LTA4H, LTB4R, LTB4R2, LTK, LYN, MAG, MALT1, MAN2B1, MAOA, MAOB, MAP2K1, MAP2K2, MAP2K5, MAP2K6, MAP3K7, MAP3K8, MAPK1, MAPK10, MAPK11, MAPK14, MAPK3, MAPK8, MAPK9, MAPKAPK2, MAPKAPK3, MAPKAPK5, MAPT, MARK4, MB, MBNL1, MBNL2, MBNL3, MC1R, MCL1, MET, METAP2, MGLL, MGMT, MIF, MITF, MME, MMP1, MMP10, MMP12, MMP13, MMP2, MMP20, MMP27, MMP3, MMP8, MMP9, MNAT1, MPEG1, MPG, MPI, MPO, MSR1, MT-ND1, MT-ND2, MT-ND3, MT-ND4, MT-ND4L, MT-ND5, MT-ND6, MTNR1A, MTNR1B, MYLK, NAAA, NAE1, NAT1, NCOA2, NDUFA1, NDUFA10, NDUFA11, NDUFA12, NDUFA13, NDUFA2, NDUFA3, NDUFA5, NDUFA6, NDUFA7, NDUFA8, NDUFA9, NDUFAB1, NDUFAF1, NDUFAF2, NDUFAF3, NDUFAF4, NDUFB1, NDUFB10, NDUFB11, NDUFB2, NDUFB3, NDUFB4, NDUFB5, NDUFB6, NDUFB7, NDUFB8, NDUFB9, NDUFC1, NDUFC2, NDUFS1, NDUFS2, NDUFS3, NDUFS4, NDUFS5, NDUFS6, NDUFS7, NDUFS8, NDUFV1, NDUFV2, NDUFV3, NEK2, NEK6, NEU3, NFE2L2, NFKB1, NLRP3, NMUR2, NOD1, NOD2, NOS1, NOS2, NOS3, NOX1, NOX4, NPC1L1, NPEPPS, NQO1, NQO2, NR0B1, NR0B2, NR1H2, NR1H3, NR1H4, NR1I2, NR1I3, NR3C1, NR3C2, NR4A1, NR4A2, NR4A3, NRAS, NSD2, NUAK1, ODC1, OGT, OPRD1, OPRK1, OPRL1, OPRM1, OXER1, P2RX1, P2RX4, P2RX7, P2RY1, P2RY10, P2RY11, P2RY12, P2RY14, P2RY2, P2RY4, P2RY6, P4HA1, P4HB, P4HTM, PAFAH1B2, PAM, PAOX, PARG, PARP1, PAX8, PBK, PBRM1, PCNA, PCSK7, PDCD4, PDE1B, PDE4A, PDE4B, PDE4C, PDE4D, PDF, PDGFRA, PDGFRB, PDK1, PDK3, PDK4, PGA5, PGD, PGF, PGM1, PGR, PHF8, PHKG2, PHLPP1, PHLPP2, PIK3CA, PIK3CB, PIK3CD, PIK3CG, PIK3R1, PIM1, PIM2, PIM3, PIN1, PIN4, PKN1, PLA2G10, PLA2G1B, PLA2G2A, PLA2G2C, PLA2G2D, PLA2G2E, PLA2G2F, PLA2G4A, PLA2G4B, PLA2G4C, PLA2G5, PLAA, PLAT, PLAU, PLCG1, PLCG2, PLD2, PLEC, PNP, POLA1, POLB, POLG, POLH, POLI, POLK, POLL, POLM, POLR1A, PON1, PPARA, PPARD, PPARG, PPIB, PPIG, PPM1A, PPP2CB, PPP5C, PREP, PRKACA, PRKCA, PRKCB, PRKCD, PRKCE, PRKCG, PRKCH, PRKCQ, PRMT1, PRMT7, PRSS1, PRSS2, PRSS3, PRTN3, PSMD14, PTAFR, PTGDR, PTGER1, PTGER2, PTGER3, PTGER4, PTGES, PTGFR, PTGIR, PTGR1, PTGS1, PTGS2, PTK2, PTP4A3, PTPN1, PTPN11, PTPN13, PTPN2, PTPN6, PTPN7, PTPRC, PTPRD, PTPRF, PTPRS, PYGB, PYGL, PYGM, QDPR, QPCT, QPCTL, QTRT1, RABGGTA, RABGGTB, RAC1, RAD52, RAF1, RALA, RALB, RARA, RARB, RARG, RARS1, RASGRP1, RASGRP2, RASGRP3, RASGRP4, RBBP4, RBBP7, RBBP9, RBP4, RDH8, REL, RELA, REN, RHOA, RNASE1, RNASE2, RNASEH1, RNASEL, ROCK1, RORA, RORB, RORC, RPS6KB2, RXRA, RXRB, RXRG, RYR1, RYR2, RYR3, S100A4, S1PR1, S1PR2, S1PR3, S1PR4, S1PR5, SCN11A, SCN1A, SCN2A, SCN3A, SCN4A, SCN5A, SCN8A, SCN9A, SELE, SELL, SELP, SENP1, SENP7, SERPINA6, SERPINE1, SETD7, SETDB1, SF3B3, SGK2, SHBG, SHH, SIGMAR1, SIRT5, SLC10A1, SLC10A2, SLC12A2, SLC12A5, SLC13A5, SLC15A1, SLC16A1, SLC16A3, SLC16A7, SLC1A5, SLC22A1, SLC22A10, SLC22A11, SLC22A12, SLC22A2, SLC22A25, SLC22A3, SLC22A6, SLC22A8, SLC22A9, SLC25A20, SLC28A2, SLC28A3, SLC29A1, SLC2A1, SLC37A4, SLC47A2, SLC5A1, SLC5A11, SLC5A2, SLC5A4, SLC6A11, SLC6A14, SLC6A2, SLC6A3, SLC6A4, SLC6A5, SLC6A7, SLC6A9, SLC7A11, SLC7A5, SLC9A1, SLCO2A1, SLCO2B1, SMAD3, SMARCA2, SMPD2, SMS, SNCA, SOAT1, SOAT2, SPHK1, SPHK2, SQLE, SRC, SRD5A1, SRD5A2, SREBF1, SREBF2, SRM, ST3GAL1, ST3GAL3, ST6GAL1, STAT1, STAT2, STAT3, STAT4, STK17A, STK17B, STMN4, STS, SULT1A2, SULT2B1, SUV39H1, SUZ12, SYK, TACR1, TACR2, TAOK1, TARS1, TAS1R1, TAS1R2, TAS1R3, TAS2R31, TBK1, TBXA2R, TBXAS1, TCF4, TDP1, TERT, TGFBR2, TH, THRA, THRB, TK1, TK2, TLR2, TLR4, TLR9, TMIGD3, TNF, TNFRSF1A, TNIK, TNKS, TNKS2, TNNC1, TNNI3, TNNT2, TOP1, TOP1MT, TOP2A, TOP2B, TP53, TPMT, TRPA1, TRPM2, TRPM5, TRPM8, TRPV1, TRPV4, TSPO, TSSK2, TTL, TTPA, TTR, TUBA4A, TUBB, TUBB1, TUBB2A, TUBB2B, TUBB3, TUBB4A, TUBB4B, TUBB6, TUBB8, TXNRD2, TYMP, TYMS, TYR, UGCG, UGT1A1, UGT1A10, UGT1A3, UGT1A4, UGT1A5, UGT1A6, UGT1A7, UGT1A8, UGT1A9, UGT2A1, UGT2A3, UGT2B10, UGT2B11, UGT2B15, UGT2B17, UGT2B28, UGT2B4, UGT2B7, UMPS, UPP1, UPP2, UQCRC1, UQCRH, UTS2R, VDR, VEGFA, VLDLR, XBP1, XDH, XIAP, XPO1, YARS1, YES1

Column: Table8.XLSX-Sheet1-Protein
Caption: Click here for additional data file
Genes (56): AKT1, BCL2, BCL2L1, CREB1, EGFR, EPHA2, ERBB2, ERBB3, ERBB4, FGF2, FGFR1, FGFR2, FGFR3, FGFR4, FLT1, FLT3, FLT4, FOS, HRAS, IGF1R, IKBKG, IL1B, INSR, JUN, KDR, KIT, KRAS, MAP2K1, MAP2K2, MAP2K6, MAP3K7, MAPK10, MAPK11, MAPK14, MAPK8, MAPK9, MET, NFKB1, NR4A1, NRAS, PIK3CA, PIK3CD, PIK3R1, PRKCA, PRKCB, PTGS2, RAC1, RAF1, RELA, SYK, TLR2, TLR4, TNF, TNFRSF1A, TP53, VEGFA
